Paper: PMC8261504 (part 9 of 183)
Source: Rummagene, which extracts columns of genes from supplementary tables. Genes are given as human symbols even where the study used another organism, and not in the table's order.

Column: ADVS-8-2101458-s008.xlsx-S_Table_8_2_TCGA_cell_death-Unnamed_789
Caption: Supporting Table 8.2  Click here for additional data file
Genes (6): ELF1, NUP37, PM20D1, STAMBPL1, UBE2R2, VCAM1

Column: ADVS-8-2101458-s008.xlsx-S_Table_8_2_TCGA_cell_death-Unnamed_790
Caption: Supporting Table 8.2  Click here for additional data file
Genes (6): DNAJB14, FDFT1, FNBP1, IL15, MAPKAP1, RECQL4

Column: ADVS-8-2101458-s008.xlsx-S_Table_8_2_TCGA_cell_death-Unnamed_791
Caption: Supporting Table 8.2  Click here for additional data file
Genes (6): ALOXE3, DHX58, SESN2, SMC6, SPTLC2, UNKL

Column: ADVS-8-2101458-s008.xlsx-S_Table_8_2_TCGA_cell_death-Unnamed_792
Caption: Supporting Table 8.2  Click here for additional data file
Genes (6): ADORA2B, ANKRD12, C11orf24, TNIP2, WDR33, ZFYVE21

Column: ADVS-8-2101458-s008.xlsx-S_Table_8_2_TCGA_cell_death-Unnamed_793
Caption: Supporting Table 8.2  Click here for additional data file
Genes (5): GLUL, OPTN, TBATA, ULBP3, YTHDF3

Column: ADVS-8-2101458-s008.xlsx-S_Table_8_2_TCGA_cell_death-Unnamed_794
Caption: Supporting Table 8.2  Click here for additional data file
Genes (6): CRTAP, HECTD3, IQCB1, MYT1L, RDH5, USP36

Column: ADVS-8-2101458-s008.xlsx-S_Table_8_2_TCGA_cell_death-Unnamed_795
Caption: Supporting Table 8.2  Click here for additional data file
Genes (6): DYNC2H1, GPD1, MYO5B, TRMO, UTP11, ZSCAN12

Column: ADVS-8-2101458-s008.xlsx-S_Table_8_2_TCGA_cell_death-Unnamed_796
Caption: Supporting Table 8.2  Click here for additional data file
Genes (5): GGCT, HEXD, MAU2, NLRX1, RNH1

Column: ADVS-8-2101458-s008.xlsx-S_Table_8_2_TCGA_cell_death-Unnamed_797
Caption: Supporting Table 8.2  Click here for additional data file
Genes (6): ASB13, CAMK2B, GASK1B, KDM4B, KLF6, PFKP

Column: ADVS-8-2101458-s008.xlsx-S_Table_8_2_TCGA_cell_death-Unnamed_798
Caption: Supporting Table 8.2  Click here for additional data file
Genes (6): LIN7C, MSI2, PCTP, PTPN21, TRAF6, UBA5

Column: ADVS-8-2101458-s008.xlsx-S_Table_8_2_TCGA_cell_death-Unnamed_799
Caption: Supporting Table 8.2  Click here for additional data file
Genes (6): C1orf122, CKAP2, CSF2, CUX1, NUP85, PPP1R3C

Column: ADVS-8-2101458-s008.xlsx-S_Table_8_2_TCGA_cell_death-Unnamed_800
Caption: Supporting Table 8.2  Click here for additional data file
Genes (6): CALM1, CEBPG, MCF2L, MT1X, PURG, RPAIN

Column: ADVS-8-2101458-s008.xlsx-S_Table_8_2_TCGA_cell_death-Unnamed_801
Caption: Supporting Table 8.2  Click here for additional data file
Genes (6): FASTK, GUSB, MAPRE1, PLCD1, PTP4A2, SIKE1

Column: ADVS-8-2101458-s008.xlsx-S_Table_8_2_TCGA_cell_death-Unnamed_802
Caption: Supporting Table 8.2  Click here for additional data file
Genes (6): CLIP1, OSER1, POLB, RNF180, SPSB1, STAG2

Column: ADVS-8-2101458-s008.xlsx-S_Table_8_2_TCGA_cell_death-Unnamed_803
Caption: Supporting Table 8.2  Click here for additional data file
Genes (6): CTHRC1, FOSL1, HDAC5, RNF34, SLC37A2, USP4

Column: ADVS-8-2101458-s008.xlsx-S_Table_8_2_TCGA_cell_death-Unnamed_804
Caption: Supporting Table 8.2  Click here for additional data file
Genes (6): CSNK2A2, ESD, GPR160, GTF2I, KIF22, NUP214

Column: ADVS-8-2101458-s008.xlsx-S_Table_8_2_TCGA_cell_death-Unnamed_805
Caption: Supporting Table 8.2  Click here for additional data file
Genes (6): DCAF1, DNAJB6, GRIN2D, KREMEN2, MEPCE, ULBP2

Column: ADVS-8-2101458-s008.xlsx-S_Table_8_2_TCGA_cell_death-Unnamed_806
Caption: Supporting Table 8.2  Click here for additional data file
Genes (6): HEMK1, PPP2R5B, RTTN, SNCG, SPMIP6, ULBP1

Column: ADVS-8-2101458-s008.xlsx-S_Table_8_2_TCGA_cell_death-Unnamed_807
Caption: Supporting Table 8.2  Click here for additional data file
Genes (6): COL4A2, GPAT4, HRH1, ILDR2, PDCD1LG2, THOP1

Column: ADVS-8-2101458-s008.xlsx-S_Table_8_2_TCGA_cell_death-Unnamed_808
Caption: Supporting Table 8.2  Click here for additional data file
Genes (6): BCL2L11, CALM2, GPR161, MSH5, NDFIP1, PTCD1

Column: ADVS-8-2101458-s008.xlsx-S_Table_8_2_TCGA_cell_death-Unnamed_809
Caption: Supporting Table 8.2  Click here for additional data file
Genes (6): ALDOB, BCL2L2, CDYL, CUL5, GZMM, OAS3

Column: ADVS-8-2101458-s008.xlsx-S_Table_8_2_TCGA_cell_death-Unnamed_810
Caption: Supporting Table 8.2  Click here for additional data file
Genes (6): ASPH, CALM3, CLCNKB, FZD7, RAB11FIP1, RFK

Column: ADVS-8-2101458-s008.xlsx-S_Table_8_2_TCGA_cell_death-Unnamed_811
Caption: Supporting Table 8.2  Click here for additional data file
Genes (5): AAAS, ADRB2, ARPP19, EGLN1, LEPROT

Column: ADVS-8-2101458-s008.xlsx-S_Table_8_2_TCGA_cell_death-Unnamed_812
Caption: Supporting Table 8.2  Click here for additional data file
Genes (6): ARIH1, MYL3, SWAP70, TRIM41, WASL, ZBP1

Column: ADVS-8-2101458-s008.xlsx-S_Table_8_2_TCGA_cell_death-Unnamed_813
Caption: Supporting Table 8.2  Click here for additional data file
Genes (6): CALR, CCDC181, IPO8, RNF6, SFTPC, YIPF2

Column: ADVS-8-2101458-s008.xlsx-S_Table_8_2_TCGA_cell_death-Unnamed_814
Caption: Supporting Table 8.2  Click here for additional data file
Genes (6): ATG3, C2, FARS2, GAN, JMJD1C, RAD51

Column: ADVS-8-2101458-s008.xlsx-S_Table_8_2_TCGA_cell_death-Unnamed_815
Caption: Supporting Table 8.2  Click here for additional data file
Genes (6): CAMK2A, CEBPG, LRRC58, MAGOHB, MPHOSPH8, SNX27

Column: ADVS-8-2101458-s008.xlsx-S_Table_8_2_TCGA_cell_death-Unnamed_816
Caption: Supporting Table 8.2  Click here for additional data file
Genes (6): DDR2, EEIG1, MIEF1, NCOA3, NT5DC2, TRIM11

Column: ADVS-8-2101458-s008.xlsx-S_Table_8_2_TCGA_cell_death-Unnamed_817
Caption: Supporting Table 8.2  Click here for additional data file
Genes (6): C8orf76, CAMK2B, FABP1, KDM2A, LHFPL4, MCCC2

Column: ADVS-8-2101458-s008.xlsx-S_Table_8_2_TCGA_cell_death-Unnamed_818
Caption: Supporting Table 8.2  Click here for additional data file
Genes (6): ATG2B, CNTRL, CTDSP1, NUP50, TMEM176A, UNC93B1

Column: ADVS-8-2101458-s008.xlsx-S_Table_8_2_TCGA_cell_death-Unnamed_819
Caption: Supporting Table 8.2  Click here for additional data file
Genes (6): DEFB126, FANCL, MAGI1, NECTIN1, PFKFB3, S100A13

Column: ADVS-8-2101458-s008.xlsx-S_Table_8_2_TCGA_cell_death-Unnamed_820
Caption: Supporting Table 8.2  Click here for additional data file
Genes (6): CAMK2D, CCSER2, CST6, FBXW9, SLK, XCL1

Column: ADVS-8-2101458-s008.xlsx-S_Table_8_2_TCGA_cell_death-Unnamed_821
Caption: Supporting Table 8.2  Click here for additional data file
Genes (6): CHST14, CXXC1, MATN3, MED13L, RGL1, TLR10

Column: ADVS-8-2101458-s008.xlsx-S_Table_8_2_TCGA_cell_death-Unnamed_822
Caption: Supporting Table 8.2  Click here for additional data file
Genes (6): AKR1B15, ENTREP1, HPX, MAVS, SEH1L, TNNC2

Column: ADVS-8-2101458-s008.xlsx-S_Table_8_2_TCGA_cell_death-Unnamed_823
Caption: Supporting Table 8.2  Click here for additional data file
Genes (6): ANPEP, BAG5, KIF18A, METTL1, NANOS1, PTHLH

Column: ADVS-8-2101458-s008.xlsx-S_Table_8_2_TCGA_cell_death-Unnamed_824
Caption: Supporting Table 8.2  Click here for additional data file
Genes (6): BET1, CANX, CDHR5, DENR, HS1BP3, TPD52L1

Column: ADVS-8-2101458-s008.xlsx-S_Table_8_2_TCGA_cell_death-Unnamed_825
Caption: Supporting Table 8.2  Click here for additional data file
Genes (6): CAPZA1, CNN1, EVI2A, ITPR3, PAFAH1B1, TBC1D15

Column: ADVS-8-2101458-s008.xlsx-S_Table_8_2_TCGA_cell_death-Unnamed_826
Caption: Supporting Table 8.2  Click here for additional data file
Genes (6): ARHGEF12, CAPZA2, DKK2, FAM110A, JMJD6, TECTA

Column: ADVS-8-2101458-s008.xlsx-S_Table_8_2_TCGA_cell_death-Unnamed_827
Caption: Supporting Table 8.2  Click here for additional data file
Genes (5): CASP1, HMOX2, PAXIP1, SH3KBP1, TNFRSF18

Column: ADVS-8-2101458-s008.xlsx-S_Table_8_2_TCGA_cell_death-Unnamed_828
Caption: Supporting Table 8.2  Click here for additional data file
Genes (5): CASP2, DOK4, GPATCH2, PPP1R15A, WDR77

Column: ADVS-8-2101458-s008.xlsx-S_Table_8_2_TCGA_cell_death-Unnamed_829
Caption: Supporting Table 8.2  Click here for additional data file
Genes (5): APOM, ATP6V1D, PITPNM2, PRELP, RILP

Column: ADVS-8-2101458-s008.xlsx-S_Table_8_2_TCGA_cell_death-Unnamed_830
Caption: Supporting Table 8.2  Click here for additional data file
Genes (5): ABCD3, ACAD9, BDH1, CASP4, PRSS23

Column: ADVS-8-2101458-s008.xlsx-S_Table_8_2_TCGA_cell_death-Unnamed_831
Caption: Supporting Table 8.2  Click here for additional data file
Genes (5): CASP8, EMP3, NEB, RAD18, SULT4A1

Column: ADVS-8-2101458-s008.xlsx-S_Table_8_2_TCGA_cell_death-Unnamed_832
Caption: Supporting Table 8.2  Click here for additional data file
Genes (5): ASAP1, EEA1, KCNE1, PFN4, PPIF

Column: ADVS-8-2101458-s008.xlsx-S_Table_8_2_TCGA_cell_death-Unnamed_834
Caption: Supporting Table 8.2  Click here for additional data file
Genes (5): CASP9, CLNS1A, GAL3ST1, LETMD1, ZNF358

Column: ADVS-8-2101458-s008.xlsx-S_Table_8_2_TCGA_cell_death-Unnamed_835
Caption: Supporting Table 8.2  Click here for additional data file
Genes (5): CTSL, DDX39B, EHD4, HSF4, RNF135

Column: ADVS-8-2101458-s008.xlsx-S_Table_8_2_TCGA_cell_death-Unnamed_836
Caption: Supporting Table 8.2  Click here for additional data file
Genes (5): CASP10, IDNK, KCNN1, RAB31, ZMYM3

Column: ADVS-8-2101458-s008.xlsx-S_Table_8_2_TCGA_cell_death-Unnamed_837
Caption: Supporting Table 8.2  Click here for additional data file
Genes (5): AKT1S1, COASY, GON4L, RCE1, SCARB1

Column: ADVS-8-2101458-s008.xlsx-S_Table_8_2_TCGA_cell_death-Unnamed_838
Caption: Supporting Table 8.2  Click here for additional data file
Genes (5): CARD11, HRAS, MTDH, TPMT, ZNF467

Column: ADVS-8-2101458-s008.xlsx-S_Table_8_2_TCGA_cell_death-Unnamed_839
Caption: Supporting Table 8.2  Click here for additional data file
Genes (5): DCTN5, EEF2K, KLF10, PTP4A1, STK38

Column: ADVS-8-2101458-s008.xlsx-S_Table_8_2_TCGA_cell_death-Unnamed_840
Caption: Supporting Table 8.2  Click here for additional data file
Genes (5): ATP6V0D1, C19orf53, CUL3, SACK1D, VTN

Column: ADVS-8-2101458-s008.xlsx-S_Table_8_2_TCGA_cell_death-Unnamed_841
Caption: Supporting Table 8.2  Click here for additional data file
Genes (5): AMACR, CUL2, DFFB, GNL1, SCUBE1

Column: ADVS-8-2101458-s008.xlsx-S_Table_8_2_TCGA_cell_death-Unnamed_842
Caption: Supporting Table 8.2  Click here for additional data file
Genes (5): C11orf58, CUL1, NDUFS3, SEZ6L2, TEX9

Column: ADVS-8-2101458-s008.xlsx-S_Table_8_2_TCGA_cell_death-Unnamed_843
Caption: Supporting Table 8.2  Click here for additional data file
Genes (5): HSPB2, KIF2B, QNG1, RGCC, ZNF644

Column: ADVS-8-2101458-s008.xlsx-S_Table_8_2_TCGA_cell_death-Unnamed_844
Caption: Supporting Table 8.2  Click here for additional data file
Genes (5): MRPL18, RILPL2, SYNE2, TRIM63, UHMK1

Column: ADVS-8-2101458-s008.xlsx-S_Table_8_2_TCGA_cell_death-Unnamed_845
Caption: Supporting Table 8.2  Click here for additional data file
Genes (5): ARMCX1, PLIN2, RNF187, SPSB2, STX12

Column: ADVS-8-2101458-s008.xlsx-S_Table_8_2_TCGA_cell_death-Unnamed_846
Caption: Supporting Table 8.2  Click here for additional data file
Genes (5): DVL1, FKTN, IKBKE, KRT12, RAE1

Column: ADVS-8-2101458-s008.xlsx-S_Table_8_2_TCGA_cell_death-Unnamed_847
Caption: Supporting Table 8.2  Click here for additional data file
Genes (5): KRT5, LYPD5, ORAI1, RBM26, TFCP2L1

Column: ADVS-8-2101458-s008.xlsx-S_Table_8_2_TCGA_cell_death-Unnamed_848
Caption: Supporting Table 8.2  Click here for additional data file
Genes (5): IL17RA, PIK3R3, RNF19B, TRAPPC6B, ZSCAN21

Column: ADVS-8-2101458-s008.xlsx-S_Table_8_2_TCGA_cell_death-Unnamed_849
Caption: Supporting Table 8.2  Click here for additional data file
Genes (5): B4GALT3, DDX17, HAUS2, IKBKG, PCDHB13

Column: ADVS-8-2101458-s008.xlsx-S_Table_8_2_TCGA_cell_death-Unnamed_850
Caption: Supporting Table 8.2  Click here for additional data file
Genes (5): ANKS6, FYN, IFITM1, IMPA1, STEAP3

Column: ADVS-8-2101458-s008.xlsx-S_Table_8_2_TCGA_cell_death-Unnamed_851
Caption: Supporting Table 8.2  Click here for additional data file
Genes (5): CRAT, ELAC1, PIAS1, RASIP1, RIMS1

Column: ADVS-8-2101458-s008.xlsx-S_Table_8_2_TCGA_cell_death-Unnamed_852
Caption: Supporting Table 8.2  Click here for additional data file
Genes (5): CELSR1, EPG5, OASL, TUBB, TUT7

Column: ADVS-8-2101458-s008.xlsx-S_Table_8_2_TCGA_cell_death-Unnamed_853
Caption: Supporting Table 8.2  Click here for additional data file
Genes (5): CHMP4C, GJC2, ITGA5, PML, SOCS1

Column: ADVS-8-2101458-s008.xlsx-S_Table_8_2_TCGA_cell_death-Unnamed_854
Caption: Supporting Table 8.2  Click here for additional data file
Genes (5): CYP1B1, DYNLL1, IFIT3, PER1, PHF12

Column: ADVS-8-2101458-s008.xlsx-S_Table_8_2_TCGA_cell_death-Unnamed_856
Caption: Supporting Table 8.2  Click here for additional data file
Genes (5): ATP2A2, ATP6V1D, CBL, PAPOLA, PBX2

Column: ADVS-8-2101458-s008.xlsx-S_Table_8_2_TCGA_cell_death-Unnamed_857
Caption: Supporting Table 8.2  Click here for additional data file
Genes (5): EIF4G3, MS4A8, OXCT1, TPRA1, U2SURP

Column: ADVS-8-2101458-s008.xlsx-S_Table_8_2_TCGA_cell_death-Unnamed_858
Caption: Supporting Table 8.2  Click here for additional data file
Genes (5): CBLB, GPLD1, HDHD2, HOPX, TUBB2B

Column: ADVS-8-2101458-s008.xlsx-S_Table_8_2_TCGA_cell_death-Unnamed_859
Caption: Supporting Table 8.2  Click here for additional data file
Genes (5): ADAM15, CDC23, HTATSF1, PHYKPL, SYTL1

Column: ADVS-8-2101458-s008.xlsx-S_Table_8_2_TCGA_cell_death-Unnamed_860
Caption: Supporting Table 8.2  Click here for additional data file
Genes (5): CTSF, DNAJB1, FJX1, MYOZ2, PPCS

Column: ADVS-8-2101458-s008.xlsx-S_Table_8_2_TCGA_cell_death-Unnamed_861
Caption: Supporting Table 8.2  Click here for additional data file
Genes (5): BRCA2, FTO, POM121, RIPK1, TMEM88

Column: ADVS-8-2101458-s008.xlsx-S_Table_8_2_TCGA_cell_death-Unnamed_862
Caption: Supporting Table 8.2  Click here for additional data file
Genes (5): BCAS3, DHRS4, DRAP1, PTPN21, TNFRSF14

Column: ADVS-8-2101458-s008.xlsx-S_Table_8_2_TCGA_cell_death-Unnamed_863
Caption: Supporting Table 8.2  Click here for additional data file
Genes (5): CAV3, CLSTN1, FGD6, RIPK2, TRIM11

Column: ADVS-8-2101458-s008.xlsx-S_Table_8_2_TCGA_cell_death-Unnamed_864
Caption: Supporting Table 8.2  Click here for additional data file
Genes (5): FADD, H3C14, RFC4, STX8, VSTM2B

Column: ADVS-8-2101458-s008.xlsx-S_Table_8_2_TCGA_cell_death-Unnamed_865
Caption: Supporting Table 8.2  Click here for additional data file
Genes (5): CAPG, CDK5RAP1, INSM2, RPP14, SOCS2

Column: ADVS-8-2101458-s008.xlsx-S_Table_8_2_TCGA_cell_death-Unnamed_866
Caption: Supporting Table 8.2  Click here for additional data file
Genes (5): FBXO4, LTBP4, SQSTM1, UGT1A3, VXN

Column: ADVS-8-2101458-s008.xlsx-S_Table_8_2_TCGA_cell_death-Unnamed_867
Caption: Supporting Table 8.2  Click here for additional data file
Genes (5): CDC16, ETFDH, GRHL2, KCTD4, PSMA5

Column: ADVS-8-2101458-s008.xlsx-S_Table_8_2_TCGA_cell_death-Unnamed_869
Caption: Supporting Table 8.2  Click here for additional data file
Genes (5): AP1S2, GGPS1, MAPKAPK2, SUCLG2, TNFRSF10B

Column: ADVS-8-2101458-s008.xlsx-S_Table_8_2_TCGA_cell_death-Unnamed_870
Caption: Supporting Table 8.2  Click here for additional data file
Genes (5): AP1M1, EOLA1, RPP21, RYR1, VRK3

Column: ADVS-8-2101458-s008.xlsx-S_Table_8_2_TCGA_cell_death-Unnamed_871
Caption: Supporting Table 8.2  Click here for additional data file
Genes (5): BCL10, CIBAR1, KLC2, MSTO1, TRDMT1

Column: ADVS-8-2101458-s008.xlsx-S_Table_8_2_TCGA_cell_death-Unnamed_872
Caption: Supporting Table 8.2  Click here for additional data file
Genes (5): DNAAF9, FGD4, HERC2, OTUD5, S100B

Column: ADVS-8-2101458-s008.xlsx-S_Table_8_2_TCGA_cell_death-Unnamed_873
Caption: Supporting Table 8.2  Click here for additional data file
Genes (5): BTRC, EEF1A2, HDHD3, PLEKHB2, SLC35E4

Column: ADVS-8-2101458-s008.xlsx-S_Table_8_2_TCGA_cell_death-Unnamed_874
Caption: Supporting Table 8.2  Click here for additional data file
Genes (5): AAK1, AIFM2, GATA1, TMCC2, UBE3B

Column: ADVS-8-2101458-s008.xlsx-S_Table_8_2_TCGA_cell_death-Unnamed_875
Caption: Supporting Table 8.2  Click here for additional data file
Genes (5): CLCF1, DDX55, KLC4, PI4K2B, STAT1

Column: ADVS-8-2101458-s008.xlsx-S_Table_8_2_TCGA_cell_death-Unnamed_876
Caption: Supporting Table 8.2  Click here for additional data file
Genes (5): DNAJC18, DUSP11, FAABTP, MAP3K14, SDF4

Column: ADVS-8-2101458-s008.xlsx-S_Table_8_2_TCGA_cell_death-Unnamed_877
Caption: Supporting Table 8.2  Click here for additional data file
Genes (5): BMPR2, FAH, PTPN5, RAD54L, SOCS3

Column: ADVS-8-2101458-s008.xlsx-S_Table_8_2_TCGA_cell_death-Unnamed_878
Caption: Supporting Table 8.2  Click here for additional data file
Genes (5): ADSL, DNA2, KLHL13, PNKD, SPRYD4

Column: ADVS-8-2101458-s008.xlsx-S_Table_8_2_TCGA_cell_death-Unnamed_879
Caption: Supporting Table 8.2  Click here for additional data file
Genes (5): GNB1, IFI16, PGM5, SLC4A7, UBA3

Column: ADVS-8-2101458-s008.xlsx-S_Table_8_2_TCGA_cell_death-Unnamed_880
Caption: Supporting Table 8.2  Click here for additional data file
Genes (5): GOT1, IDUA, LCP2, SIL1, UBE2M

Column: ADVS-8-2101458-s008.xlsx-S_Table_8_2_TCGA_cell_death-Unnamed_881
Caption: Supporting Table 8.2  Click here for additional data file
Genes (5): DTD2, MRPS18A, PDGFB, PSTPIP1, TMEM216

Column: ADVS-8-2101458-s008.xlsx-S_Table_8_2_TCGA_cell_death-Unnamed_882
Caption: Supporting Table 8.2  Click here for additional data file
Genes (5): GALNT2, HSDL2, LRSAM1, MYO5C, SGPP1

Column: ADVS-8-2101458-s008.xlsx-S_Table_8_2_TCGA_cell_death-Unnamed_883
Caption: Supporting Table 8.2  Click here for additional data file
Genes (5): ATG12, FBXL22, SMIM20, TOE1, ZC3H12C

Column: ADVS-8-2101458-s008.xlsx-S_Table_8_2_TCGA_cell_death-Unnamed_884
Caption: Supporting Table 8.2  Click here for additional data file
Genes (5): CD3D, LRRC8D, MDFI, SHMT2, VPS33A

Column: ADVS-8-2101458-s008.xlsx-S_Table_8_2_TCGA_cell_death-Unnamed_885
Caption: Supporting Table 8.2  Click here for additional data file
Genes (5): CD3E, PATZ1, RASGRP1, UBE2T, ZCCHC14

Column: ADVS-8-2101458-s008.xlsx-S_Table_8_2_TCGA_cell_death-Unnamed_886
Caption: Supporting Table 8.2  Click here for additional data file
Genes (5): CD3G, GPR65, MTFR1L, SVIL, TEX30

Column: ADVS-8-2101458-s008.xlsx-S_Table_8_2_TCGA_cell_death-Unnamed_887
Caption: Supporting Table 8.2  Click here for additional data file
Genes (5): ASCL1, CD247, EXT1, GART, TBC1D8

Column: ADVS-8-2101458-s008.xlsx-S_Table_8_2_TCGA_cell_death-Unnamed_888
Caption: Supporting Table 8.2  Click here for additional data file
Genes (5): CD4, IKBKB, RNF14, SH3BP5L, SPINT1

Column: ADVS-8-2101458-s008.xlsx-S_Table_8_2_TCGA_cell_death-Unnamed_889
Caption: Supporting Table 8.2  Click here for additional data file
Genes (5): FAM89A, IRF6, NUDT16L1, SPSB4, ZC3HAV1

Column: ADVS-8-2101458-s008.xlsx-S_Table_8_2_TCGA_cell_death-Unnamed_890
Caption: Supporting Table 8.2  Click here for additional data file
Genes (5): ADAMTS9, CAPZA1, DGAT2, HS3ST1, UBE2L6

Column: ADVS-8-2101458-s008.xlsx-S_Table_8_2_TCGA_cell_death-Unnamed_891
Caption: Supporting Table 8.2  Click here for additional data file
Genes (5): C1orf21, CD8A, PNKP, SENP1, SPR

Column: ADVS-8-2101458-s008.xlsx-S_Table_8_2_TCGA_cell_death-Unnamed_892
Caption: Supporting Table 8.2  Click here for additional data file
Genes (5): ENTPD1, LOXL1, PRKRIP1, RPS6KA5, ST3GAL1

Column: ADVS-8-2101458-s008.xlsx-S_Table_8_2_TCGA_cell_death-Unnamed_893
Caption: Supporting Table 8.2  Click here for additional data file
Genes (5): ASB16, CHAC1, ELAVL3, SMIM8, TNFSF13

Column: ADVS-8-2101458-s008.xlsx-S_Table_8_2_TCGA_cell_death-Unnamed_894
Caption: Supporting Table 8.2  Click here for additional data file
Genes (5): CD8B, G6PD, MATCAP1, UPP1, ZFPM1

Column: ADVS-8-2101458-s008.xlsx-S_Table_8_2_TCGA_cell_death-Unnamed_895
Caption: Supporting Table 8.2  Click here for additional data file
Genes (5): FOS, KMT5B, LTBP3, MAPKAPK2, SYVN1

Column: ADVS-8-2101458-s008.xlsx-S_Table_8_2_TCGA_cell_death-Unnamed_896
Caption: Supporting Table 8.2  Click here for additional data file
Genes (5): CD14, COIL, FETUB, SGK2, TRAM1

Column: ADVS-8-2101458-s008.xlsx-S_Table_8_2_TCGA_cell_death-Unnamed_897
Caption: Supporting Table 8.2  Click here for additional data file
Genes (5): ACSL1, CEP152, KANK3, LPXN, UBE2Q2

Column: ADVS-8-2101458-s008.xlsx-S_Table_8_2_TCGA_cell_death-Unnamed_898
Caption: Supporting Table 8.2  Click here for additional data file
Genes (5): ARPP21, CD19, MOS, RAB11FIP5, STEAP4

Column: ADVS-8-2101458-s008.xlsx-S_Table_8_2_TCGA_cell_death-Unnamed_899
Caption: Supporting Table 8.2  Click here for additional data file
Genes (5): CDIPT, IBTK, PTTG1, THEM5, TRIP12

Column: ADVS-8-2101458-s008.xlsx-S_Table_8_2_TCGA_cell_death-Unnamed_900
Caption: Supporting Table 8.2  Click here for additional data file
Genes (5): RNF135, SNAPIN, TMEM126B, UBE4A, XRCC4

Column: ADVS-8-2101458-s008.xlsx-S_Table_8_2_TCGA_cell_death-Unnamed_901
Caption: Supporting Table 8.2  Click here for additional data file
Genes (5): ACY3, FBXO44, LHX2, SH2D4A, UBE2E2

Column: ADVS-8-2101458-s008.xlsx-S_Table_8_2_TCGA_cell_death-Unnamed_902
Caption: Supporting Table 8.2  Click here for additional data file
Genes (5): AAR2, CNTROB, DIXDC1, KIF3B, LYZL4

Column: ADVS-8-2101458-s008.xlsx-S_Table_8_2_TCGA_cell_death-Unnamed_903
Caption: Supporting Table 8.2  Click here for additional data file
Genes (5): CD28, CLIC4, GABRB2, PLIN3, RIPK4

Column: ADVS-8-2101458-s008.xlsx-S_Table_8_2_TCGA_cell_death-Unnamed_904
Caption: Supporting Table 8.2  Click here for additional data file
Genes (5): COL4A5, GRAP2, RASA2, SLC25A24, SPEF1

Column: ADVS-8-2101458-s008.xlsx-S_Table_8_2_TCGA_cell_death-Unnamed_905
Caption: Supporting Table 8.2  Click here for additional data file
Genes (5): CD80, GAPDH, PBX2, PDPK1, PLEC

Column: ADVS-8-2101458-s008.xlsx-S_Table_8_2_TCGA_cell_death-Unnamed_906
Caption: Supporting Table 8.2  Click here for additional data file
Genes (5): CD86, CXCL14, EPS8L3, IFI30, TFB1M

Column: ADVS-8-2101458-s008.xlsx-S_Table_8_2_TCGA_cell_death-Unnamed_907
Caption: Supporting Table 8.2  Click here for additional data file
Genes (5): AIM2, CCNI, FANCD2OS, GPR146, SUMO2

Column: ADVS-8-2101458-s008.xlsx-S_Table_8_2_TCGA_cell_death-Unnamed_908
Caption: Supporting Table 8.2  Click here for additional data file
Genes (5): DCPH1, DYNLT1, LY86, PACRGL, TIPARP

Column: ADVS-8-2101458-s008.xlsx-S_Table_8_2_TCGA_cell_death-Unnamed_909
Caption: Supporting Table 8.2  Click here for additional data file
Genes (5): CD34, CDK18, KIF5B, NCAPD2, OR2A7

Column: ADVS-8-2101458-s008.xlsx-S_Table_8_2_TCGA_cell_death-Unnamed_911
Caption: Supporting Table 8.2  Click here for additional data file
Genes (5): ATG5, CAPRIN2, CSNK1G3, DEGS1, FKBP11

Column: ADVS-8-2101458-s008.xlsx-S_Table_8_2_TCGA_cell_death-Unnamed_912
Caption: Supporting Table 8.2  Click here for additional data file
Genes (5): CD36, EPHX1, KMT2E, MYBPH, RGS7
